Gene lists read by software from the paper's tables and supplementary files (Rummagene). Names were converted to human gene symbols, whatever the organism studied; row order is not kept.

Genes (15): CD44 CD151 CDC25A BBOX1 BCL9 ALKBH5 CTNNB1 ABL2 BMI1 CCND1 CDK1 BAALC CDC25B CDC42 ABCA12
Column: Supplementary_Data.pdf-0-ACAA2

Genes (23): EEPD1 FOXC2 FOXD2 DYNLL1 FYN FOXP4 E2F1 ENPEP DUSP6 ELAVL1 FOXM1 EIF5A FN1 DVL3 FTO FUS ELF3 EZH2 EIF4A3 IQANK1 FSCN1 EGFR E2F4
Column: Supplementary_Data.pdf-1-DPAGT1

Genes (16): HOXB13 GATA2 HDAC11 HDGF G3BP2 HDAC9 GSTP1 HOXB2 HNRNPC H2AX HMGA1 FOXP1 HK2 HTR3A GPX4 HIF1AN
Column: Supplementary_Data.pdf-2-FGFR2

Genes (22): ILF3 KLF10 MDM2 IDO1 KTN1 KLF3 JUNB MCL1 KLF2 LASP1 LRP6 LEF1 LBX2 JAK2 HIVEP1 ILF2 KLF4 IGF2 MAPK1 JUN IGF2BP2 MYO5A
Column: Supplementary_Data.pdf-3-HNRNPF

Genes (27): PHF8 SCPEP1 PAK6 PSMA3 RBBP4 PUM1 PRKAA1 PFN2 PDX1 PHF20 ROCK1 RASA1 PGK1 PTCH1 PTPRG PRUNE2 PTBP1 PTPN12 PBX3 RAB14 PTGS2 SBF2 RPL34 RASSF8 RAB10 PMEPA1 RNF114
Column: Supplementary_Data.pdf-5-PD-L1

Genes (24): SOX4 SIM2 SKA1 SF3B3 SIRT1 SLC25A21 SPI1 SPHK1 TK1 SOCS1 STAT3 SLC7A11 SMAD4 SOCS2 SIRT7 STRN3 SOCS4 SIGLEC9 TRAF4 SPIN1 SOX2 SGMS2 TCF4 SOX6
Column: Supplementary_Data.pdf-6-SRSF1

Genes (17): YTHDF1 VEGFA TOB1 TUG1 YTHDF2 ZNF184 UTP3 YBX1 TP53 ZEB1 TMPO ZNF750 TMEM44 TMEM161B WDFY3 ZNF667 VAMP3
Column: Supplementary_Data.pdf-7-TPX2

Paper: PMC11232667
